Source: Rummagene, which extracts columns of genes from supplementary tables. Genes are given as human symbols even where the study used another organism, and not in the table's order.

Genes (5): NFE2L2, GCLC, NQO1, GCLM, SLC7A11
Column: 41467_2024_54852_MOESM4_ESM.xlsx-Supplemental_Figure_5-Extended_Figure_5_NRF2-regulated_gene_expression_for_CRUK0640_and_CRUK0772

Paper: PMC11652680
